Gene lists read by software from the paper's tables and supplementary files (Rummagene). Names were converted to human gene symbols, whatever the organism studied; row order is not kept.

Genes (958): AADAT ABCA6 ABHD1 ABHD11 ABHD17C ABI3 ABLIM2 ABTB2 ACKR1 ACSL5 ACSM2B ACTA1 ACTA2 ACTN2 ADAM23 ADAMTS2 ADAMTSL3 ADAP2 ADGRG2 ADGRL4 ADH1B ADIRF ADM ADORA3 ADRA1A ADRA2B ADSS1 AEBP1 AGMAT AGR2 AGTR1 AIF1 AIFM1 AKAP12 AKAP19 AKR1C1 AKR1C2 ALDH3B2 ALOX5AP ALPK2 AMD1 ANAPC4 ANG ANGPTL1 ANK3 ANKRD6 ANO1 ANOS1 ANTXR2 ANXA8 AOX1 APOLD1 AQP10 AQP9 ARHGAP15 ARHGAP6 ARHGAP8 ARHGAP9 ARHGDIB ARHGEF4 ARHGEF6 ARK2C ARSJ ASF1B ASRGL1 ATP2A3 ATP2C1 ATP2C2 ATP6V0A4 ATP6V1C2 ATP8B4 ATRNL1 B3GNT8 BCL2A1 BDH1 BDNF BEGAIN BICDL2 BNC2 BRCA1 BSPRY BST2 BTK C11orf52 C12orf56 C12orf57 C17orf58 C19orf38 C1QA C1QB C1QTNF1 C1QTNF5 C1QTNF7 C1orf162 C1orf167 C1orf198 C2 C2orf15 C3 C3orf70 C4A C4B C5orf22 C7 C9orf152 CA3 CA8 CAB39L CACNA1D CACNA1G CACNB2 CALHM2 CALHM6 CAV2 CBS CCDC110 CCDC125 CCDC170 CCDC178 CCDC3 CCDC69 CCDC80 CCDC93 CCL11 CCL13 CCL18 CCL19 CCL2 CCL21 CCL23 CCL26 CCL4 CCL8 CCN1 CCN2 CCN5 CCNA2 CCNB1 CCNB2 CCNI2 CCR3 CCSAP CD163 CD1D CD2 CD24 CD28 CD300LF CD33 CD37 CD3D CD48 CD52 CD59 CD86 CDC20 CDC45 CDC50B CDCA5 CDCA7 CDH1 CDH5 CDK1 CDKN3 CDS1 CEACAM4 CEBPA CECR2 CENPA CENPF CENPH CENPI CENPM CEP55 CEP70 CEP83 CES3 CFB CFD CFH CFP CHI3L1 CHI3L2 CHIA CHL1 CHMP4C CHRDL2 CIITA CKAP2L CKMT1B CKS2 CLDN11 CLDN3 CLDN5 CLEC1A CLEC4G CLIP2 CLMN CLU CMKLR1 CMTM2 CNN1 CNOT11 COBL COL12A1 COL14A1 COL16A1 COL4A6 COL6A3 COL7A1 COL8A1 COL8A2 COL9A3 COLEC12 COMP COPZ2 COX4I2 COX6A2 CPA5 CPE CPM CPNE5 CPNE8 CPVL CPXM2 CR1 CRB3 CREB3L4 CRYAB CSF1R CSF2RB CSF3R CSGALNACT1 CST6 CSTA CTHRC1 CTSG CTSL CTSV CTSZ CWH43 CXADR CXCL16 CXCL2 CXCR2 CXCR6 CXorf65 CYP21A2 CYP2J2 CYTL1 CYYR1 DBNDD2 DCLK1 DCN DDIT4L DDX3X DEGS2 DENND1C DEPDC1B DES DHRS3 DIRAS3 DLGAP5 DMD DNAI7 DNAJC22 DNMT3B DOCK2 DPP4 DPYSL3 DTX1 DYNC1I1 ECI1 ECRG4 ECSCR EDN1 EDN3 EHF EIF2AK4 ELAPOR1 ELMO3 ELP3 EMCN EMID1 EMX2 EN2 ENDOG ENG ENPP3 ENTPD1 EPB41L4B EPB41L5 EPCAM EPCIP EPGN EPHA3 ERVMER34-1 ESAM ESPL1 ESPN ESR1 ETFRF1 EVPL F8 FA2H FABP4 FAM174B FAM180A FAM199X FANCD2 FAS FAT3 FCER1A FCER1G FCER2 FCGR1A FCGR2A FCGR2C FCGR3A FCGR3B FCHSD2 FEN1 FERMT3 FGA FGFBP1 FGL1 FGL2 FHAD1 FHL2 FHL5 FILIP1L FKBP8 FMO1 FMO2 FOLH1 FOXA2 FOXC1 FOXC2 FOXP1 FOXP2 FRY FRZB FST FUT6 FXYD4 FYB1 FZD5 FZD7 GABRP GADD45B GALNT4 GATA2 GCSH GDF11 GDF7 GFOD1 GFPT2 GFRA1 GGT1 GGTLC1 GGTLC2 GHR GIMAP1 GIMAP4 GIMAP5 GIMAP6 GIMAP7 GINS3 GJB6 GLMN GLS GLUL GLYATL2 GLYCTK GMFG GNB4 GNG2 GNLY GPAM GPIHBP1 GPR160 GPR88 GPSM2 GPSM3 GPT2 GREM2 GRHL2 GRIN2A GRIN2C GRIN2D GRK5 GRTP1 GSTM3 GTSE1 GYS2 H2AC7 H2AC8 H3C4 HACD2 HAS1 HAVCR2 HDC HELLS HERC5 HEY2 HHIP HIGD1B HK3 HLA-DOA HLA-DPA1 HLA-DPB1 HLA-DRA HLA-DRB3 HLA-F HLX HMGB3 HMMR HNF4G HOOK1 HOPX HOXA10 HOXA2 HOXA5 HOXB3 HOXB5 HOXB7 HOXC9 HOXD1 HOXD10 HOXD11 HP HPD HPN HPR HRCT1 HS3ST3A1 HS3ST3B1 HS6ST3 HSD11B1 HSD11B2 HSD17B6 HSPB2 HSPB6 HTRA1 IDS IFI30 IFIT1 IGFBP6 IGFL2 IGLL1 IGSF21 IGSF6 IGSF9B IHH IL10 IL16 IL17RB IL18RAP IL7R IMMT IMPG1 INHBA INMT INSR IQANK1 IQSEC3 IRF2BPL IRF6 ITGA1 ITGA11 ITGA6 ITGA7 ITGAM ITGB1BP2 ITGB8 ITGBL1 ITIH3 ITLN1 ITM2A ITPR1 JAM3 JAML JCHAIN JDP2 KALRN KCNJ5 KCNJ8 KCNK18 KCNK7 KCNMA1 KCNMB1 KCNV2 KDELR1 KIAA1210 KIF15 KIF18A KIF20A KLF6 KLHL30 KLK3 KLK5 KLRC1 KLRC2 KNL1 KRTCAP3 KY L3MBTL4 LAIR1 LAPTM5 LARGE2 LAT2 LDB3 LEP LGI2 LGI4 LHFPL7 LILRB2 LILRB3 LIMD2 LIMS1 LIMS2 LIMS3 LIPC LLGL2 LMO3 LNX1 LOX LOXL1 LPAR3 LPL LRRC32 LRRC8B LRRK2 LRRN2 LST1 LTBP2 LTC4S LXN LY86 LY9 LY96 LYL1 LYLDT1 LYNX1 LYVE1 MAB21L1 MACROD1 MAD2L1 MAF MAN1C1 MAP1A MAP3K7CL MAP7 MATN2 MBNL1 MCM10 MCM4 MCOLN3 MCTP1 MCUB MDGA2 MECOM MEGF6 MELK METAP1 MFAP3L MFSD2A MFSD6L MGARP MGAT4A MGME1 MGP MIA2 MKX MLKL MME MMEL1 MMP23B MMP26 MMP28 MND1 MPHOSPH9 MPPED2 MPZ MRO MS4A14 MS4A4A MS4A6A MS4A7 MSH5 MSR1 MSRB3 MSX1 MSX2 MT1E MX1 MYBL2 MYH1 MYH11 MYH4 MYH8 MYL10 MYLK MYO1F MYO5A MYOM1 MZB1 NAA60 NCAM1 NCF1 NCF4 NDUFC1 NEGR1 NEURL2 NFASC NFATC1 NFIX NGF NIBAN1 NID2 NKAIN3 NKD2 NKX2-3 NLRP12 NLRP3 NMNAT3 NNMT NPAS3 NPL NRCAM NREP NRN1 NRP2 NRROS NT5DC4 NTF3 NUAK1 NUPR1 ODF1 OGDHL OLFM1 OLFML1 OPTN OR52B4 ORC6 OSBPL1A OVOL2 OXNAD1 OXR1 P2RX1 P2RY14 PARVG PAX1 PAX8 PBK PCDH19 PCED1B PCOLCE2 PDE10A PDE1A PDE1C PDE2A PDE4DIP PDE7B PDGFA PDGFD PDLIM3 PDLIM5 PDLIM7 PDXK PECAM1 PELO PEMT PGM5 PGR PGRMC1 PIERCE1 PIK3CG PILRA PIP5K1B PIP5KL1 PKD1L2 PLA2G15 PLA2G2A PLA2G5 PLBD2 PLCB1 PLEK PLEKHA5 PLEKHA7 PLEKHO2 PLLP PLN PLSCR4 PLXDC2 PLXNC1 PNMA8B PNOC POC1B POC1B-GALNT4 POLR1D PON3 POU5F1B PPP1R14A PPP1R1A PPP1R3C PRAG1 PRKAR2B PRKCB PRKCQ PROCR PROM2 PRPF8 PRR15 PRR5-ARHGAP8 PRR5L PRR9 PRSS8 PRUNE2 PTAFR PTGDR PTGIS PTH1R PTN PTPN3 PTPN5 PTPRB PTPRZ1 PXDC1 PZP QPCT RAB25 RAB7B RAC2 RAD51AP1 RAD54B RANBP17 RAPGEF5 RARRES1 RARRES2 RASD1 RASEF RASL10A RASSF5 RASSF7 RASSF9 RBMS3 RCAN2 RCHY1 RECQL5 RERG RERGL RFLNA RGMA RGS1 RGS16 RGS18 RGS2 RGS5 RHEX RMDN3 RMI1 RNASE1 RNASE4 RNASET2 RNF157 RNF183 RORC RPL12 RPS16 RPS2 RPS6KA5 RPS6KL1 RRAD RXFP1 RYR2 S100A10 S100A12 S100A14 S100A4 S100A6 S100A8 S100A9 SAA1 SAA2 SBSPON SCGB2A1 SCN7A SCN9A SCNN1A SEC61A1 SELENOM SEMA6D SERINC2 SERPINA3 SERPINA5 SERPINE2 SERPING1 SETDB1 SF3B1 SFRP2 SFXN3 SGCA SGCD SGMS1 SH2D3A SH3TC2 SH3YL1 SHE SHROOM3 SI SKAP2 SLAMF1 SLC11A1 SLC15A2 SLC15A3 SLC16A10 SLC25A15 SLC35G2 SLC38A3 SLC43A3 SLC44A3 SLC45A2 SLC46A2 SLC46A3 SLC51B SLC9B2 SLCO2B1 SLCO3A1 SLIT2 SLIT3 SLITRK2 SMAD9 SMCO4 SMIM3 SMOC2 SMPDL3B SMPX SNAP25 SNCG SORBS1 SORD SOX17 SPAG1 SPAG11A SPAG11B SPARC SPARCL1 SPC25 SPDEF SPEG SPOUT1 SPRR2D SRPX SRSF1 SSC5D ST6GALNAC5 STEAP1 STEAP2 STMN1 STMN2 STX11 STX18 STX19 STXBP6 SUPT20H SUSD2 SV2B SYNC SYNPO SYNPO2 SYTL1 TAGLN TBX18 TBXA2R TEC TENM2 TENT5A TESMIN TEX11 TFCP2L1 TFEC TFPI THBS1 THBS4 THEMIS2 THRB TIMP1 TK1 TLR1 TLR7 TMC4 TMED6 TMEM101 TMEM120B TMEM121B TMEM125 TMEM132B TMEM176B TMEM196 TMEM273 TMEM47 TMEM74B TMIGD3 TMOD2 TNFRSF17 TNFSF12 TNFSF13B TNNC2 TNS1 TNS2 TOM1L1 TPD52L1 TPK1 TPM2 TRABD2A TRIL TSHR TSPAN8 TTK TUNAR TWIST2 TYMS TYROBP UBE2C UBE2T UBXN10 UGT8 ULBP2 VEGFD VENTX VEZF1 VGLL3 VIT VNN2 VSIG2 VSIG4 VSIR VSNL1 VTN VWA3A WDR77 WIPF3 WNT2B WSCD1 XBP1 XPR1 ZFHX4 ZFP36 ZFP37 ZG16B ZMYND8 ZNF114 ZNF253 ZNF626 ZNF695 ZNF816-ZNF321P ZWINT
Column: peerj-07-8135-s004.xlsx-Sheet1-Gene_symbol_GSE5108
Caption: <0.05 and the absolute fold change >2, we identified 1,037 genes associated with endometriosis (**Table S2**)  Endometriosis-related gene expression dataset from two sets of GEO databases: GSE2339 and GSE5108  Click here for additional data file

Genes (790): AADAT ABCA1 ABCA6 ABCA9 ABCC8 ABHD17C ACP5 ACSL5 ADAMTS19 ADAMTS8 ADAMTSL2 ADAMTSL5 ADAP2 ADD3 ADGRB3 ADGRG1 ADGRL3 ADRA2C ADRB3 ADTRP AEBP1 AGR3 AGTR1 AIF1 AK4 AKAP12 AKAP19 AKR1B1 ALDH1A2 ALDH3B2 ALOX5AP ALPK2 AMHR2 ANAPC4 ANK3 ANO1 ANOS1 ANTXR1 ANXA3 AOX1 AP1M2 APCDD1 APOL3 AQP11 ARHGAP22 ARHGAP24 ARHGAP25 ARHGEF16 ARHGEF6 ARMH4 ARRB1 ARSJ ARX ASRGL1 ATP2C2 ATP6V1C2 ATP8B3 ATP8B4 AVPR1A B4GALT1 BAIAP2L2 BCAS1 BDNF BGN BICC1 BMP6 BNC2 BOC BRI3 BSPRY BST2 BTBD3 C17orf58 C1QA C1QB C1QC C1R C1S C1orf162 C2orf15 C3 C3AR1 C5AR1 C7 C7orf57 C9orf152 CABCOCO1 CACNA1G CACNA2D3 CALHM6 CAMK1D CAMK1G CAPS CASP1 CASZ1 CBLC CBS CCDC146 CCDC178 CCDC3 CCDC80 CCL18 CCL2 CCL26 CCN4 CCNA1 CCNO CCR1 CD14 CD163 CD163L1 CD209 CD24 CD248 CD302 CD33 CD40 CD82 CD86 CDC50B CDCA7 CDH23 CDH3 CDON CDS1 CEACAM1 CELF2 CELSR2 CFAP263 CFH CGN CHL1 CHMP4C CHN2 CHST13 CHST15 CILP2 CITED4 CKB CLDN10 CLDN11 CLDN3 CLDN5 CLDN7 CLEC12A CLEC4A CLIP4 CMKLR2 CNDP2 CNN2 CNOT11 COBL COL10A1 COL11A1 COL12A1 COL14A1 COL16A1 COL21A1 COL23A1 COL7A1 COL8A1 COL8A2 COLEC12 CP CPE CPNE8 CPQ CPVL CPXM2 CPZ CR1 CRACR2B CRB3 CREG1 CRIP1 CSF1R CSTA CTHRC1 CTIF CTSF CTSL CTSV CWH43 CXADR CXCL12 CXCL16 CXXC5 CYB561 CYBRD1 CYGB CYP2J2 CYP39A1 CYP4B1 CYP4F11 CYTL1 DACT1 DACT2 DAPK1 DCDC2 DCN DDIT4L DDR1 DEFB1 DEGS2 DENND5B DIRAS3 DKK1 DLK1 DLK2 DLX5 DMRTA1 DNAAF3 DNAJB13 DNAJC10 DNAJC15 DNAJC22 DOCK10 DOK5 DPP6 DPYD DPYSL3 DSE DSP DTNA DTX4 ECI1 ECM2 EDIL3 EDN3 EFEMP1 EFHC2 EGR2 EHF ELAPOR1 ELMO1 ELMO3 EMILIN1 EMX2 ENC1 ENPP3 ENPP6 ENTREP1 EPCAM EPHA1 ERBB3 ERLN ESR1 ETV3 EVI2A EVPL EXPH5 EYA2 F10 FAAH FAAH2 FABP4 FAM162B FAM174B FAM180A FBLN1 FBLN7 FCGR2A FCGR2B FCHSD2 FCMR FGF7 FGFR3 FGL1 FGL2 FHL2 FHOD3 FIBIN FMO1 FMOD FN1 FNBP1L FNDC1 FNDC4 FOLR2 FOXA2 FOXC1 FOXD2 FOXJ1 FPR3 FREM2 FST FYB2 FZD10 FZD4 FZD7 GAB2 GABRP GAL3ST4 GALNT4 GARNL3 GAS1 GAS6 GATA2 GATA4 GATM GBGT1 GCNT2 GCNT3 GDA GDF11 GDF7 GINS3 GJB1 GLT8D2 GM2A GNG2 GNG4 GNLY GPAT3 GPC3 GPC6 GPIHBP1 GPM6B GPR137B GPR15 GPT2 GREM2 GRHL2 GRM8 GSTM4 GYPC H2BC21 HEBP1 HEG1 HERC5 HES6 HGD HMGB3 HMGCR HMOX1 HNF1B HOOK1 HOXA10 HOXA11 HOXA3 HOXA9 HOXB2 HOXB3 HOXB4 HOXB5 HOXB6 HOXB7 HOXB8 HOXC4 HOXC6 HOXC8 HOXC9 HOXD10 HOXD11 HPN HS3ST3A1 HS6ST2 HSD11B1 HSD17B14 HSD17B2 HTRA1 ICA1 ICAM1 ID1 IFIT1 IGDCC4 IGF2 IKZF1 IL20RA IL32 IL4R ILDR1 ING2 INMT IRF6 ITGA11 ITGB2 ITGB8 ITLN2 ITPR1 JAM3 JAML JAZF1 JCHAIN JPH1 KAZALD1 KCND2 KCNK4 KCTD12 KCTD14 KDF1 KIAA1210 KIF21A KIR2DL1 KIR2DL3 KLF10 KLF2 KLHDC8A KLHL13 KLHL4 KLK11 KRT23 KRT8 KRTCAP3 LAD1 LAMA3 LAMA4 LBH LDAF1 LEP LHFPL6 LILRA2 LILRB3 LIMS3 LINGO2 LMCD1 LPAR3 LPAR4 LPL LPXN LRFN5 LRP1 LRRC1 LRRC3 LRRK2 LRRN2 LST1 LTBP2 LTC4S LVRN LXN LY6H LY96 LYVE1 LYZ MAFB MAFG MAL2 MAN1C1 MANBA MAP7 MARVELD3 MASP1 MATN3 MB21D2 MCCC2 MCOLN1 MCUB ME1 MECOM MEF2C MEIS1 MET MFAP3L MFSD1 MGARP MILR1 MKX MME MMP23B MMP9 MN1 MNDA MOGAT1 MOXD1 MPP1 MPPED2 MPZL2 MS4A4A MS4A6A MS4A7 MSC MSR1 MSRB3 MSX1 MTSS1 MTUS2 MUC1 MUC15 MX1 MYO5A MYO5C N4BP2L1 NAV1 NCF4 NEBL NEFH NES NEXN NGF NIBAN1 NID2 NNAT NPL NR2F6 NR4A3 NR5A1 NRK NRP2 NTF3 NTRK2 NUAK1 NUP62CL OCIAD2 OLFM1 OLFML1 OPTN OSCAR OSR2 OVOL2 P2RX7 P2RY14 PAMR1 PAPSS1 PAPSS2 PARM1 PAX8 PBX3 PCDH20 PCED1B PDE1A PDE1B PDGFC PDGFD PDGFRL PDK3 PDLIM1 PDLIM3 PDPN PEMT PERP PGCKA1 PGR PIERCE1 PIGR PIK3AP1 PIK3CG PIM2 PIP5K1B PKIA PKNOX2 PKP3 PLA2G1B PLA2G2A PLA2G5 PLBD2 PLCB1 PLCH1 PLD1 PLD3 PLEKHH1 PLLP PLOD2 PLPP1 PLPP2 PLPPR4 PLPPR5 PLS1 PLSCR4 PLXDC2 PLXNC1 PMP22 PNCK POU2F2 POU5F1 PPARG PPFIBP1 PPL PPM1H PPM1L PPP2R2C PPP4R4 PRAG1 PRELP PRLR PROS1 PRR15L PRR5L PRSS35 PRSS8 PTCH1 PTGER4 PTGIS PTH1R PTN PTPN3 PZP QPCT QSOX1 RAB25 RAB29 RAMP1 RAP1GAP RARRES2 RASEF RASSF7 RCN3 REP15 REV3L RFLNA RGS10 RGS18 RHEX RHPN2 RIPK4 RIPPLY3 RNASE1 RNF150 ROBO3 RORB RORC RPP25 RSAD2 RTN4 RUNX1 RXFP1 RYR2 S100A14 S1PR1 S1PR3 SACK1H SALL1 SALL4 SAMD11 SCARA3 SCARB1 SCG2 SCGB1D2 SCGB1D4 SCGB2A1 SCGB2A2 SCNN1A SCNN1G SDK1 SEMA5A SERINC2 SERPINE2 SERPINI1 SFN SFTA2 SGCD SGCE SGK1 SH2B3 SH3D19 SH3YL1 SHANK2 SHISA2 SHROOM3 SIGLEC11 SIRPA SKAP2 SLC15A3 SLC16A4 SLC19A3 SLC22A5 SLC23A2 SLC24A3 SLC25A10 SLC25A29 SLC26A7 SLC29A2 SLC2A8 SLC30A2 SLC34A2 SLC43A3 SLC44A3 SLC44A4 SLC51A SLC6A8 SLC7A1 SLC8B1 SLC9A2 SLC9A7 SLC9A9 SLCO2B1 SMCO4 SMIM3 SMPDL3B SNCA SOCS2 SORCS2 SOX17 SP5 SPA17 SPI1 SPRR2F SRARP SRPX2 ST3GAL4 ST6GALNAC1 ST6GALNAC2 ST6GALNAC5 ST8SIA4 STAB1 STAR STAT5A STEAP1 STEAP2 STOX1 STRA6 STX11 STX18 STX19 STXBP6 SUGCT SUSD3 SYNE4 TAF7L TAGLN TBX2 TBX3 TBXAS1 TC2N TCEAL2 TCF21 TEKT1 TFAP2C TFCP2L1 TGM2 THBS1 THBS2 TIMP2 TLCD1 TLE1 TLR7 TLR8 TMC4 TMEM101 TMEM125 TMEM132C TMEM139 TMEM176A TMEM196 TMEM238 TMEM255A TMEM26 TMEM51 TMEM59L TMEM86A TMIGD3 TMPRSS2 TMPRSS4 TNFRSF17 TNFSF12 TNFSF13B TNFSF14 TNFSF4 TNNC1 TOM1L1 TPD52L1 TPPP3 TRAF3IP2 TRPM4 TRPV2 TSC22D3 TSPAN1 TSPAN12 TSPAN13 TSPAN4 TTYH2 TWIST2 TXLNB TYROBP UCHL1 UGT2B10 UGT2B11 UGT2B7 UGT8 UPK1B VCAM1 VENTX VIT VSIG10L VSIG2 VSIG4 VSNL1 VTCN1 WARS1 WBP1L WDR72 XPR1 ZFHX4 ZFPM2 ZMYND15 ZNF165 ZNF185 ZNF365 ZNF516 ZNF521
Column: peerj-07-8135-s004.xlsx-Sheet1-Gene_symbol_GSE2339

Paper: PMC6927350
